Source: Rummagene, which extracts columns of genes from supplementary tables. Genes are given as human symbols even where the study used another organism, and not in the table's order.

Genes (5): TMSB4X B2M HLA-B S100A6 SELENOW
Column: biology-11-01495.nxml--Gene
Caption: selection as well. The genes versus model coefficients plot is shown in Figure 14. **Table 10**  Final set of selected genes for GSE157997TMSB4XS100A6B2MSEPW1HLA-B

Paper: PMC9598401
